Paper: PMC12849212
Source: Rummagene, which extracts columns of genes from supplementary tables. Genes are given as human symbols even where the study used another organism, and not in the table's order.

Column: IJE-2026-8488950-s004.xlsx-Sheet1-Unnamed_0
Genes (100): COX8A, UQCRB, NDUFA9, ATP6V1G3, COX6A2, COX15, SDHB, ATP6V1G2, NDUFA5, NDUFB7, NDUFA8, NDUFB9, ATP4B, NDUFA1, PPA2, COX6B1, NDUFA10, ATP6V0E2, COX5A, ATP6V1E1, COX6C, NDUFV1, NDUFB4, COX7B2, NDUFS4, LHPP, ATP6V1F, NDUFV3, ATP6V0D2, COXFA4, ATP6V1B1, NDUFS5, NDUFS2, ATP6AP1, NDUFS8, ATP6V0A1, COX7A2, UQCRFS1, NDUFB1, SDHC, COX5B, COX10, CYC1, NDUFA7, NDUFA6, COX7A1, SDHA, COX4I2, ATP6V1H, UQCRC2, ATP6V1B2, UQCRHL, NDUFB5, COX7C, ATP6V1E2, NDUFA2, ATP6V0A2, NDUFB2, SDHD, ATP6V0B, TCIRG1, ATP6V1D, COX7A2L, NDUFB6, ATP6V1C1, COX6B2, COX17, UQCRQ, ATP6V1A, COX6A1, NDUFC1, ATP6V0C, NDUFB8, ATP6V0D1, NDUFA11, COX7B, NDUFS3, ATP6V1C2, UQCRC1, NDUFS6, COXFA4L2, ATP6V1G1, ATP6V0A4, ATP6V0E1, ATP4A, NDUFS7, UQCRH, PPA1, NDUFB10, NDUFV2, COX11, NDUFS1, NDUFB3, COX4I1, NDUFA3, NDUFAB1, ATP12A, UQCR11, UQCR10, COX8C
